Gene lists read by software from the paper's tables and supplementary files (Rummagene). Names were converted to human gene symbols, whatever the organism studied; row order is not kept.

Genes (8): ACADM ETHE1 SDHAF1 FLAD1 SLC52A1 SLC25A32 ACAD9 ACADS
Column: ijms-21-03847.nxml--Gene_s_Gene_ID

Paper: PMC7312377
